Gene lists read by software from the paper's tables and supplementary files (Rummagene). Names were converted to human gene symbols, whatever the organism studied; row order is not kept.

Genes (16): HAVCR2 PIK3CA PRKCD ERBB2 CD52 BTK CTLA4 SMO MAP2K7 CD33 ABL1 EPCAM CD274 BCL2 FLT3 MET
Column: cancers-17-03659.nxml-Table_2-TARGET

Genes (26): BTK DDR2 CD33 HAVCR2 EGFR IDH1 FLT3 ERBB4 FIP1L1 MAP2K7 ROS1 CTLA4 PIK3CA MET SMO CD52 NTRK2 ERBB2 BCL2 PIK3C2A CD274 ERBB3 NTRK1 EPCAM PIK3C2B PRKCD
Column: cancers-17-03659.nxml-Table_3-TARGET

Genes (12): ATM NRAS PTEN PIK3R1 PIK3CA ERBB4 CDKN2A IDH1 SMO SUFU PTCH1 CTNNB1
Column: cancers-17-03659.nxml-Table_4-Gene

Paper: PMC12650705
